Gene lists read by software from the paper's tables and supplementary files (Rummagene). Names were converted to human gene symbols, whatever the organism studied; row order is not kept.

Genes (539): AAK1, ABI3BP, ABRACL, ACSL6, ADAM23, ADCY1, ADCYAP1R1, ADORA3, ADRB1, AFF3, AGAP2, AIG1, ANKRD40, ANKS1B, ANTXR1, APLN, ARF3, ARHGAP26, ARHGAP32, ARHGAP39, ARHGEF37, ARPC5L, ARV1, ASAP1, ATCAY, ATP2B2, ATP5IF1, ATP6V1C1, ATPAF1, ATXN7L3, B3GAT2, B4GALT6, BAG4, BATF2, BBS7, BCAT1, BEX2, BEX5, BLOC1S6, BRSK2, BTBD9, C11orf58, C15orf61, C16orf89, C17orf58, C2orf80, C3orf80, C9orf72, CA10, CACNA1B, CACNA1C, CACNA2D1, CACNG8, CADM2, CALHM6, CAMK4, CASTOR1, CBLN2, CBLN4, CBX4, CCDC85A, CD274, CD47, CDC42EP3, CDH11, CDH8, CDS1, CDYL2, CELF4, CEP126, CFAP36, CGNL1, CHDH, CHML, CHRM1, CHRM3, CLDN2, CMPK2, CNST, CNTN3, CNTN4, COX7B, CPEB3, CPLX1, CPLX2, CPNE4, CPNE5, CPNE8, CPNE9, CRACDL, CRB1, CREG2, CRTAP, CSGALNACT2, CSMD1, CSNK1G1, CSRNP3, CTSC, CTXN3, CYBRD1, CYRIA, CYRIB, DCLK1, DDIT4L, DDR2, DDX60L, DLG2, DLGAP1, DMAC2L, DNAJB14, DNAJC18, DNAJC5, DNM1L, DOCK8, DOK6, DPF3, DPP6, DPP8, EEIG2, EFCAB7, EFNA5, EIF4E, EIF4EBP2, ELAVL2, ELAVL4, EML6, ENTPD2, EPHA4, EPHX4, EPM2AIP1, EPSTI1, ERBB4, ERICH3, ETNK1, EXOSC6, FAM107B, FAM162A, FAM167A, FAM169A, FAM181B, FAM217B, FAM78B, FARP2, FAT3, FAXC, FBXL16, FBXW7, FGF12, FGF14, FGFR1OP2, FMN1, FOXP1, FOXQ1, FRMD4A, FRMPD4, FZD3, GAB1, GABRA1, GABRB2, GABRB3, GABRD, GALNT15, GALNT17, GAREM2, GBP1, GBP2, GBP4, GDA, GDAP1, GLCCI1, GLI3, GLIPR1, GLIS2, GLRB, GNB5, GNG2, GOLIM4, GPAM, GPHN, GPM6A, GPR158, GPRC5B, GRAMD2B, GRB2, GRIA2, GRIA3, GRIA4, GRIN2A, GRIP1, GSK3B, GUCY1A2, GXYLT1, HACE1, HECTD2, HECW1, HECW2, HMBOX1, HNRNPUL2, HOMER1, HOOK1, HS6ST3, HTR2A, HUWE1, HYCC2, IFIT3, IGDCC4, IL18BP, INPP4A, INSM2, IP6K2, IRF1, ITFG1, JAKMIP1, JPH3, KALRN, KCNB1, KCNC1, KCNH3, KCNIP4, KCNJ10, KCNJ3, KCNJ9, KCNMA1, KCNQ3, KCNQ5, KCNT2, KCTD1, KCTD16, KIAA1217, KIAA1549, KIAA1549L, KIAA1586, KIF1B, KIF20B, KIF3A, KIFC2, KMT5B, KSR2, LAMTOR3, LATS2, LIG4, LIN7A, LIX1L, LMTK2, LNX1, LONRF2, LRATD1, LRCH3, LRFN5, LRP11, LRPAP1, LRRC4C, LRRC7, LRRFIP1, LRRK2, LSM11, LTBP2, LYNX1, LYRM7, LYSMD2, MACROD2, MAGEE1, MAGI3, MAL2, MAML2, MAP2, MAP4, MAP9, MAPK9, MCTP1, MEF2D, MEGF10, MEX3C, MICU3, MIGA1, MLIP, MMP16, MPC2, MRPL42, MSRB3, MTA3, MTPAP, MYO15B, MYO5A, MYORG, MYSM1, MZT1, NADK2, NALF1, NAP1L5, NAPB, NARS1, NCEH1, NCR3LG1, NDFIP1, NDFIP2, NDUFAF7, NEDD4L, NEGR1, NEXMIF, NFASC, NFATC2IP, NGEF, NIPAL2, NKAIN4, NLK, NLRC5, NOL4, NRSN1, NRXN1, NRXN3, NUMBL, OCLN, OGFOD1, OGN, OPN3, OSBPL6, OTUD7B, PACSIN1, PAK1, PAK3, PARM1, PARP14, PARP9, PAWR, PCDH7, PCDHB14, PCNX2, PDE1A, PDE1C, PDK1, PDK3, PDP1, PDZD4, PEAR1, PEX5L, PGK1, PGM2L1, PGM5, PHACTR1, PHYHD1, PI16, PIANP, PIGN, PITPNM3, PLCD3, PLD1, PLEKHA1, PLEKHB1, PLEKHM3, PNKD, PNMA3, POLR1D, POLR3A, POU6F1, PPARA, PPFIA2, PPHLN1, PPM1E, PPM1L, PPP2R2D, PRELP, PRKCB, PRKCE, PRRT2, PRXL2A, PSAT1, PSD2, PTGR3, PTPN5, PWWP3A, RAB39B, RAB3C, RAB40C, RAI1, RAPH1, RASA2, RASAL2, RASD1, RASSF5, RBFOX1, RBFOX3, RBM17, RBM24, RERG, RGMB, RHBDD1, RIGI, RIMS1, RIMS2, RNF112, RNPS1, RORB, RSAD2, RSPH3, RUFY2, RUNDC1, RUNDC3B, RXFP1, SAMD12, SAMD9, SAMD9L, SARS1, SATB1, SCAI, SCN2A, SCN8A, SEZ6L2, SF3A1, SFRP2, SFXN5, SGTB, SH2D3C, SH2D5, SHANK2, SHC3, SHD, SHISA5, SHROOM1, SIPA1L2, SKAP2, SKIL, SLC16A9, SLC24A2, SLC25A18, SLC25A27, SLC25A29, SLC25A3, SLC25A40, SLC2A13, SLC35F1, SLC39A10, SLC4A8, SLC6A15, SLC7A2, SLC8A1, SLIT2, SLITRK1, SLITRK4, SMAP2, SMIM10L2A, SNCA, SNX13, SORCS1, SOS1, SOX6, SPOCD1, SPX, SREK1, SRSF1, SSBP3, SSPN, ST8SIA3, ST8SIA5, STEAP2, STMN3, STON2, STRBP, STX1B, STXBP5L, SV2B, SYNE1, SYNPO, SYT13, SYT3, SYTL1, SYTL2, TAF4B, TAFA1, TAFA2, TCERG1L, TDRD9, TECPR1, TEF, TENM2, TESPA1, TGFBR3, THRB, TIPE1, TIPRL, TLCD4, TLCD5, TMCC3, TMEM132B, TMEM132D, TMEM163, TMEM178A, TMEM178B, TMEM64, TMEM98, TMTC2, TMX3, TNFSF13B, TNRC18, TOLLIP, TOP6BL, TP53I13, TP53INP1, TRIM9, TRPS1, TSHZ3, TTBK2, TTC39B, TTC39C, TTC7B, TWSG1, TXNDC15, TXNL1, UBE2K, UBE2QL1, UBR3, ULBP2, UNC13A, UNC5A, UNC5B, UNC5D, UNC80, USP32, VANGL2, VPS13A, VPS41, VXN, WASF2, WDFY2, WDR13, WIPF3, YPEL4, YWHAG, ZBTB37, ZC3H10, ZC3H8, ZDHHC3, ZIC2, ZNF25, ZNF385B, ZNF529, ZNF711, ZNF827, ZWILCH
Column: 41598_2022_27276_MOESM2_ESM.xlsx-AD_GPL96-GPL97_FC-Symbol_1
Caption: Table **S1**  Supplementary Information 2

Genes (6): C3, EVI2B, HBB, IFIT3, ISG15, STAT1
Column: 41598_2022_27276_MOESM2_ESM.xlsx-HAND_Untreated_GPL570-Common_from_SAM_analysis
Caption: Table **S1**  Supplementary Information 2

Genes (650): ABI3BP, ABRACL, ACKR1, ACTR3B, ADAM23, ADGRL4, ADIRF, ADISSP, ADM, AEBP1, AHR, AHSA1, AKR1C3, ALOX5AP, AMOTL2, AMY2B, ANGPT2, ANGPTL4, ANKDD1A, ANKMY2, ANKRD33B, ANKRD34A, ANKRD37, ANLN, ANXA1, ANXA2, AP1G2, AP1S1, APLNR, AQP1, ARHGDIB, ARHGEF9, ARMCX5-GPRASP2, ARPP21, ARRDC2, ARRDC4, ASPA, ATP1A3, ATP6V0B, ATP6V1B2, ATP6V1G2, AZGP1, B3GALNT1, B3GNT2, BAG3, BCAS1, BCHE, BEX5, BOK, BSN, BST2, BTBD10, BTN3A2, BTN3A3, C11orf87, C11orf96, C16orf89, C1QA, C1QB, C1QC, C1QTNF4, C1R, C2orf80, C3, CA12, CA2, CACNA2D3, CALB1, CALM3, CALY, CAMK1G, CAMK2B, CAMKV, CAP2, CAPN3, CARNS1, CAVIN1, CC2D2B, CCDC88C, CCK, CCN1, CCN2, CD14, CD74, CDC42, CDH5, CDH8, CDK18, CDK7, CDKN1A, CDKN1C, CDKN2D, CDR2L, CENPB, CERCAM, CFAP70, CFH, CHCHD6, CHGB, CHI3L1, CHORDC1, CHRM1, CIRBP, CKLF, CLCA4, CLEC3B, CLK1, CLMN, CLSTN3, CMAS, CMTM8, CNDP1, CNN3, CNR2, CNTFR, CNTN2, CNTN3, COCH, COL5A3, COL9A2, COLEC12, CORO6, COXFA4, CP, CPNE6, CPVL, CRABP1, CRIP1, CRISPLD2, CRLF1, CRYM, CRYZ, CSF1R, CSRNP1, CSRP2, CTNNA3, CTSO, CX3CR1, CXCL16, CYB5R2, CYBC1, CYP2A13, CYP4F12, CYP4X1, CYRIB, DACH1, DACH2, DACT2, DBP, DCLK3, DDIT4, DDX60, DEPP1, DGKB, DGKI, DHCR24, DHRS11, DIRAS2, DIRAS3, DLG5, DMXL2, DNAJA1, DNAJA4, DNAJB1, DNAJB6, DNPH1, DOCK3, DOK6, DRD1, DTX3L, DUSP1, DYNC1I1, ECRG4, EDN1, EEF1A2, EEIG2, EFS, EGFL7, EGR3, EGR4, EID2B, EIPR1, ELAVL2, ELMOD1, ELOVL1, ELOVL4, ELOVL7, EML1, EML3, EMP1, ENC1, ENTREP1, EPCAM, EPHX4, ERC2, EVI2B, EXOC8, EYA1, F3, FAM171B, FAM216A, FAM53B, FANK1, FAXC, FCER1G, FCGBP, FGF12, FGF13, FKBP1B, FLT1, FOS, FOSL1, FOXC1, FOXJ1, FOXO4, FRMPD4, FRRS1L, FXYD7, G0S2, GAA, GABARAPL1, GABRA1, GABRA5, GABRG2, GADD45A, GADD45B, GALNT15, GALNT17, GAP43, GAREM2, GBP1, GBP2, GBP3, GCH1, GEM, GFAP, GJB6, GLCE, GLDN, GLIS3, GLRB, GLRX, GMNN, GNG3, GOLGA8A, GOT1, GPNMB, GPR149, GPR158, GPR6, GPRASP1, GPX3, GREM1, GRIN1, GRWD1, GUCY1A1, H2BC21, H2BC5, HAMP, HAPLN2, HBB, HCK, HCLS1, HEG1, HERC5, HERC6, HES4, HES6, HILPDA, HLA-DMA, HLA-DPA1, HLA-DRA, HLA-DRB1, HMGCR, HNF1B, HNRNPCL1, HPRT1, HS6ST2, HSPA13, HSPA1B, HSPH1, HTR2C, HVCN1, ICAM2, ID1, ID3, IER3, IER5, IFI16, IFI27, IFI44, IFI44L, IFI6, IFIH1, IFIT1, IFIT2, IFIT3, IGFL2, INHBB, INPP5A, INSM1, INSYN2B, IRF9, ISG15, ITFG1, ITPKA, ITPKC, ITPR1, KCNA4, KCNAB1, KCND2, KCNF1, KCNH8, KCNIP2, KCTD4, KIF1C, KIT, KL, KLF10, KLF5, KLHL12, KLHL13, KLHL29, KLHL5, KLK6, LAMP5, LAPTM5, LAT2, LAYN, LDLRAD3, LENG8, LGALS3BP, LILRA4, LIMK2, LMTK3, LOC107986768, LPL, LRP2, LRRC1, LRRC4B, LRRC7, LRRCC1, LRRN1, LRRTM4, LTF, LY6H, LY86, MAFB, MAFF, MAG, MAGED1, MAL2, MAN2A1, MAP2K1, MAPK8IP1, MAPRE3, MCM7, MCTP1, ME3, METRNL, MFSD2A, MIX23, MLKL, MOBP, MRAP2, MRPL13, MRPL37, MRPS23, MRPS6, MSH2, MT1G, MT1M, MTHFD2, MX1, MYOT, NAP1L5, NBEA, NCCRP1, NCDN, NDN, NDRG3, NDRG4, NECAB1, NECAB2, NECAP1, NEFH, NEFL, NEFM, NET1, NETO2, NFIL3, NGEF, NKX2-2, NNAT, NOB1, NPB, NPTX1, NPTX2, NPY, NQO1, NRIP3, NRSN1, NSF, NSG1, NSG2, NTSR2, NUDT11, NUDT16, NXPH1, ODC1, OLFM3, OPALIN, OPTC, OXTR, P2RX7, P2RY1, P4HA1, PACC1, PAN2, PAQR6, PARM1, PARP14, PBX3, PCBD1, PCBP4, PCDH20, PCDH8, PCDHB10, PCMT1, PCP4L1, PCSK2, PDE1B, PDK4, PDLIM1, PDP1, PDYN, PEG10, PENK, PEX5L, PFKFB3, PI16, PI4KA, PJA1, PKP4, PLA1A, PLAAT4, PLAT, PLEKHH1, PLK2, PLLP, PLPP2, PLSCR1, PNCK, PNMA2, PNMA8A, PNMA8B, PNMT, POLE3, PPFIA4, PPP1R14A, PPP3R1, PRDX4, PRKCB, PRKCG, PRMT8, PRODH, PRR18, PSMA5, PSMB8, PSMG1, PTPN5, PTPRN, PTPRO, RAB15, RAI14, RARS1, RASGRP3, RASL12, RBFOX1, RBIS, RBM3, RBM6, RBP4, RCC2, REPS2, RERG, RFTN1, RGMA, RGS1, RGS14, RGS4, RGS7, RGS7BP, RGS9, RHBDD2, RHOBTB1, RHPN2, RIDA, RIT2, RNF175, RNF182, RPA3, RPH3A, RSKR, RTKN, S100A8, SCAMP5, SCARA3, SCG2, SCIN, SCN2B, SCN3B, SCN4B, SDC4, SDHAF4, SEMA3B, SEMA3G, SERHL2, SERPINA3, SERPING1, SERPINH1, SGIP1, SH2D5, SH3PXD2A, SLC14A1, SLC16A14, SLC16A9, SLC24A3, SLC25A4, SLC26A2, SLC31A2, SLC32A1, SLC35B3, SLC35D3, SLC38A2, SLC39A12, SLC5A3, SLC5A6, SLC9A7, SLCO3A1, SLCO4A1, SLITRK3, SLITRK4, SLITRK5, SMARCC1, SMIM10L2A, SMIM17, SNAP25, SNAP91, SNCB, SNX7, SPHKAP, SRPX, SST, ST6GAL1, STAT1, STIP1, STMN2, SYN1, SYN2, SYNGR2, SYNGR3, SYNPR, SYT1, SYT4, TAGLN3, TDRD9, TESPA1, TGM5, THBS2, TIGIT, TIMP1, TLNRD1, TM4SF1, TMCC3, TMEM100, TMEM125, TMEM130, TMEM158, TMEM17, TMEM176B, TMEM200B, TMEM235, TMEM255A, TMEM268, TMEM35A, TMEM45A, TMIGD3, TMOD1, TNFRSF1B, TOMM20, TOMM34, TOMM70, TPBG, TPPP3, TPST1, TRAPPC6B, TRIM22, TRIM41, TRIM47, TRIM59, TRIP10, TSPAN15, TSPAN6, TSPYL5, TST, TUBA4A, TUNAR, TXNIP, TYROBP, UBE2QL1, UBE3D, UBXN2A, UCHL1, UCP2, UGT8, ULK1, UNC5A, UNC80, VAMP1, VAMP8, VCAM1, VCAN, VEGFA, VSIG4, VSNL1, WDR54, WSCD2, XAF1, XAGE2, XBP1, XK, XRCC2, YJEFN3, YPEL1, YWHAH, ZCCHC12, ZDBF2, ZDHHC11, ZFP36, ZFP36L2, ZNF479, ZNF488, ZNF608, ZNF652, ZNF708, ZNF727, ZNF808, ZNF83, ZSCAN31
Column: 41598_2022_27276_MOESM2_ESM.xlsx-HAND_BG-HSPH1
Caption: Table **S1**  Supplementary Information 2

Genes (1388): A2M, AACS, ABCA1, ABCA6, ABCA8, ABCB10, ABCC5, ABCG2, ABHD14A, ABHD3, ABI1, ABI3BP, ACKR3, ACO2, ACOT7, ACTN1, ADA2, ADAMTS1, ADAP2, ADARB2, ADGRB2, ADGRB3, ADGRL1, ADM, ADRB1, AEBP1, AGA, AHR, AHSA1, AIF1, AKR1A1, AKR1C3, ALAS1, ALDH1A1, ALDH1L1, ALDH4A1, ALDH8A1, ALDOA, ALDOC, ALG14, ALG2, ALOX5AP, AMIGO1, ANAPC16, ANGPT1, ANKDD1A, ANKMY2, ANKRA2, ANKRD10, ANKRD37, ANKRD46, ANOS1, ANXA1, ANXA2, ANXA6, AP2A2, AP2M1, AP3M2, APBB1IP, APLNR, APLP2, APMAP, APOC1, APOE, APOO, APPL2, AQP1, AQP4, ARF3, ARF4, ARF5, ARHGAP12, ARHGAP29, ARHGAP32, ARHGDIB, ARHGEF17, ARHGEF3, ARID5A, ARL4C, ARL8B, ARMCX2, ARPC1A, ARPC1B, ARPC5L, ARRB2, ARRDC3, ART3, ARX, ASIC3, ASPA, ASPHD1, ASPNAT, ASPRV1, ATAD1, ATCAY, ATG101, ATOSA, ATP13A1, ATP13A2, ATP1A1, ATP2B1, ATP2B2, ATP5F1A, ATP5F1B, ATP5F1C, ATP5MC3, ATP5PB, ATP6V0B, ATP6V0C, ATP6V0D1, ATP6V1A, ATP6V1B2, ATP6V1C1, ATP6V1F, ATP6V1G2, ATP6V1H, ATXN7L3, AZGP1, B4GALT5, B4GAT1, BAALC, BAG3, BAMBI, BANP, BASP1, BBLN, BCHE, BCL2L2, BCO2, BEGAIN, BEX1, BEX2, BEX4, BEX5, BMERB1, BOLA3, BORCS7, BRD3OS, BRINP1, BSG, BST2, BTBD10, BTBD2, BTBD6, BTBD8, BTG2, BTG3, BTN3A2, BTN3A3, C11orf96, C14orf119, C16orf89, C1D, C1GALT1, C1QA, C1QB, C1QBP, C1QC, C1QTNF4, C1R, C1orf115, C1orf216, C20orf203, C2orf42, C2orf76, C3, C3AR1, C6orf136, C9orf85, CA11, CA2, CABLES1, CACNA2D2, CACNB4, CADM2, CADM3, CADM4, CALB2, CALM3, CALR, CAMK1D, CAMK2A, CAMK2B, CAMK2G, CAP2, CAPN3, CAPZA2, CARD16, CASD1, CASKIN1, CASP7, CAV1, CBR1, CCK, CCN1, CCN2, CCNC, CCND1, CCNH, CCNL1, CCPG1, CCT2, CCT4, CD14, CD164, CD200, CD55, CD74, CD83, CD9, CDC37, CDC42EP1, CDH10, CDH19, CDK2AP2, CDK5, CDK5R1, CDKN1A, CDO1, CEBPA, CEBPB, CELF2, CELF5, CELF6, CEND1, CENPC, CENPV, CEP170B, CERS1, CFAP263, CFAP36, CFAP70, CH25H, CHADL, CHCHD10, CHCHD2, CHGA, CHI3L1, CHI3L2, CHKA, CHN1, CHORDC1, CHPT1, CHRDL1, CHST6, CIMAP3, CIRBP, CISD1, CIT, CLCA4, CLIC1, CLIC4, CLK1, CLN5, CLSTN1, CLU, CMAS, CMPK2, CMTM6, CNKSR3, CNN3, CNRIP1, CNTN1, CNTN3, CNTNAP1, CNTNAP4, COA7, COL18A1, COL21A1, COL5A3, COLEC12, COPS4, COTL1, COX5A, COX7B, COXFA4, CP, CPAMD8, CPE, CPLX1, CPM, CPT1C, CPVL, CREG1, CREG2, CRELD1, CRIP2, CRISPLD1, CRISPLD2, CRLF1, CRMP1, CRNKL1, CRYZ, CSF1R, CSGALNACT1, CSPG5, CSRNP1, CSRNP3, CSRP2, CTBP1, CTNNA2, CTSB, CTSO, CTSS, CX3CL1, CX3CR1, CXCL14, CXCL16, CYB5R2, CYBC1, CYC1, CYFIP1, CYFIP2, CYP2A13, CYP2J2, CYP46A1, CYP4F12, CYRIA, CYRIB, DAB2, DAD1, DBN1, DCAF6, DCK, DCLK1, DDIT3, DDIT4, DDN, DDOST, DDT, DDX1, DDX41, DDX60, DEAF1, DEDD2, DEPDC7, DEPP1, DEXI, DGKG, DGKZ, DHCR24, DIRAS2, DKK3, DLD, DMXL2, DNAJA1, DNAJA4, DNAJB1, DNAJB4, DNAJB6, DNAJB9, DNAJC5, DNM1, DNTTIP1, DOCK10, DOCK3, DOK5, DONSON, DPP6, DPY19L1, DPYSL5, DRAM2, DTNA, DTX3L, DUSP1, DUSP6, DYNC1I1, DYNLT3, EAPP, EDN1, EEF1A2, EEF1E1, EEIG2, EFCAB7, EFEMP1, EFNA1, EFR3A, EFS, EGFL7, EGR1, EID2, EIF4A2, EIF4EBP1, EIF5, ELOVL1, ELOVL4, EMC4, EML1, EMP1, ENC1, ENDOD1, ENDOG, ENGASE, ENO2, ENOSF1, ENPP5, ENPP6, ENPP7, EPDR1, EPHB6, EPHX1, ERRFI1, ETNPPL, ETS2, EVA1C, EVI2B, EXOC8, EXTL2, F3, F8, FAIM2, FAM110C, FAM114A1, FAM131A, FAM149A, FAM216A, FAM217B, FAM222A, FAM234B, FAT3, FBXL16, FBXL19, FBXO33, FBXO34, FBXO44, FBXW7, FCER1G, FCGBP, FIGN, FLNA, FLT1, FMN2, FNBP4, FOCAD, FOLH1, FOS, FOSL1, FOXG1, FPR1, FRRS1L, FSD1, FSTL1, FSTL5, FUT8, FXYD1, FXYD7, FZD3, G0S2, G3BP2, GAA, GABARAPL1, GABBR1, GABRB1, GABRB2, GADD45A, GADD45B, GAL3ST1, GALNT15, GALNT6, GALNT7, GAP43, GATB, GBP1, GBP2, GBP3, GCLM, GEM, GET3, GFOD1, GHITM, GIMAP4, GJC2, GLIPR2, GLIS3, GLRX, GLT1D1, GMFB, GMNN, GNG3, GOLM1, GOT1, GOT2, GP1BA, GPAA1, GPD1L, GPI, GPM6A, GPNMB, GPR146, GPR62, GPR88, GPRASP1, GPX3, GRAMD1B, GRAMD1C, GRAMD2B, GREM1, GRIA2, GRIA3, GRN, GSE1, GSN, GSPT2, GSTM4, GSTZ1, GTF2F2, GUCY1B1, H1-2, H2AZ1, H2BC21, H2BC5, HACD3, HACL2, HAMP, HAPLN2, HARS1, HAUS4, HBB, HCK, HCLS1, HERC5, HERC6, HERPUD1, HES4, HEXB, HIBCH, HIGD1A, HILPDA, HIVEP2, HK1, HLA-A, HLA-B, HLA-C, HLA-DMA, HLA-DMB, HLA-DPA1, HLA-DRA, HLA-DRB1, HLA-E, HLA-F, HMGB2, HMGCR, HNRNPA2B1, HNRNPCL1, HOMER1, HOPX, HOXD1, HPCA, HPCAL1, HPCAL4, HPRT1, HPS5, HSD11B1, HSD17B11, HSP90AB1, HSP90B1, HSPA12A, HSPA1B, HSPA1L, HSPA5, HSPA6, HSPA8, HSPB8, HSPH1, HTATIP2, IARS1, ID1, ID3, IDH3A, IDH3B, IER2, IER3, IER5, IFI16, IFI27, IFI30, IFI44, IFI44L, IFI6, IFIH1, IFIT1, IFIT2, IFIT3, IFITM1, IFT81, IGFBP7, IGFL2, IGSF11, IGSF21, IGSF8, IL10RB, IL17RB, IL6R, IMMT, INSIG2, INTS13, INTS2, INTU, IPCEF1, IQSEC1, IRF2BP2, IRF7, IRF8, IRF9, ISCA1, ISCU, ISG15, ITFG1, ITGA2, ITGB3BP, ITM2C, JAKMIP1, JMJD6, JPH4, JPT1, JUN, JUNB, KANK4, KANSL2, KBTBD6, KCNAB1, KCNAB2, KCNH3, KCNH8, KCNJ9, KCNK1, KCNK12, KCNN1, KCTD12, KCTD4, KDM3A, KIF21B, KIF5A, KIFAP3, KIFBP, KIFC2, KIR2DL3, KIT, KLF10, KLF6, KLHDC3, KLHDC9, KLHL21, KLK6, KNOP1, KPNA2, L1CAM, LAMTOR3, LAP3, LAPTM5, LASP1NB, LAT2, LDB2, LDLRAD3, LDLRAP1, LDOC1, LENG8, LGALS1, LGALS3, LGALS3BP, LGALS9, LGI1, LHFPL2, LHX2, LIN28A, LINGO1, LIPA, LMBRD1, LMO2, LMO3, LOC107986768, LOC728392, LONRF2, LRIF1, LRP2, LRP4, LRRC20, LRRC25, LRRC37A3, LRRC49, LRRCC1, LRRN1, LRRN3, LST1, LTF, LURAP1L, LUZP1, LY6E, LY6H, LY75, LY86, LYPLA1, LYSET, LYSMD2, LZTS3, MAEA, MAFB, MAFF, MAG, MAGED1, MAGEE1, MAGT1, MAIP1, MAN1C1, MAN2A1, MAN2B1, MANBAL, MANF, MANSC1, MAOB, MAP1S, MAP2, MAP2K1, MAP2K4, MAP4K3, MAP7D2, MAPK10, MAPK8IP1, MAPK9, MARCKS, MARK4, MAST3, MATK, MATN2, MDH1, MDH2, ME2, MED21, MEF2C, MEST, METRNL, METTL3, METTL9, MFHAS1, MFN1, MFSD1, MICA, MICU3, MIGA1, MINPP1, MITD1, MKKS, MKNK2, MKRN1, MLF1, MLKL, MLLT11, MMADHC, MMD, MOAP1, MOG, MOSMO, MPC2, MPDU1, MPP1, MRPL13, MRPL15, MRPL18, MRPL22, MRPL3, MRPL37, MRPS23, MRPS28, MRPS6, MRPS7, MSH2, MTHFD2, MTMR4, MVP, MX1, MYBL1, MYD88, MYG1, MYH10, MYH7B, MYO1E, MYO1F, MYO5A, MYRIP, MZT1, NAA16, NAA20, NAA30, NAMPT, NAP1L2, NAP1L3, NAP1L5, NAPA, NAPB, NAT14, NBEA, NCCRP1, NCKAP1, NCKAP5, NCS1, NDFIP1, NDFIP2, NDRG3, NDRG4, NDUFA12, NDUFA5, NDUFA8, NDUFAF4, NDUFS3, NDUFS7, NECAB1, NECAP1, NEFH, NEFL, NEFM, NEK3, NELL2, NET1, NFIL3, NFKBIZ, NGEF, NGFR, NINJ2, NIPSNAP2, NIPSNAP3A, NKAIN3, NKIRAS1, NKRF, NLK, NME1, NMI, NNAT, NPB, NPDC1, NPIPB15, NPM2, NPTN, NPTX1, NPTX2, NPTXR, NQO2, NR3C2, NR4A1, NRBP2, NRCAM, NRGN, NRIP2, NRN1, NRSN2, NRXN2, NRXN3, NSF, NSG2, NSMF, NSUN6, NUDT12, NUDT16, NUDT9, NUP58, NUPR1, ODC1, OLFM1, OLR1, OPALIN, OPTC, OR7A5, OSTC, OTUD1, OXCT1, OXR1, P2RX7, P4HA1, P4HTM, PA2G4, PACC1, PALLD, PAM, PAN2, PAPOLA, PARP14, PAX6, PCBD2, PCBP1, PCDH19, PCDHB10, PCDHB14, PCMT1, PCMTD2, PCP4, PCSK1N, PCYOX1, PCYOX1L, PDE1A, PDE2A, PDE4B, PDIA2, PDIA4, PDIA6, PDLIM1, PDP1, PDXP, PDZD4, PDZRN3, PEG3, PELI3, PEX11B, PEX2, PEX6, PFKFB3, PFKM, PFKP, PFN1, PFN2, PGAP4, PGBD5, PGK1, PGM1, PHACTR1, PHLPP2, PHYHIP, PHYHIPL, PI16, PI4KA, PIEZO1, PIGF, PIM1, PIM3, PIN1, PIP4P1, PIP5K1C, PITPNA, PJA1, PKIA, PKIG, PKM, PLAAT4, PLD3, PLEKHG3, PLIN3, PLOD1, PLOD3, PLPP2, PLPP3, PLPPR4, PLSCR1, PLSCR4, PLXND1, PNMA1, PNMA2, PNMA8A, PNPT1, PNRC1, PODXL, POLD1, POLE3, POLR2E, POMGNT2, PPID, PPIF, PPIP5K2, PPP1R11, PPP1R14A, PPP1R1B, PPP1R3C, PPP2CA, PPP2R1A, PPP3CA, PPP3CB, PPWD1, PRDM14, PRDX2, PRDX3, PRDX4, PRDX5, PREPL, PRICKLE2, PRKAR2B, PRKCB, PRKCG, PRKRA, PRKX, PRODH, PRPS2, PRR11, PRRT1, PRRT2, PRXL2A, PRXL2B, PSCA, PSD3, PSENEN, PSMA5, PSMA6, PSMB10, PSMB8, PSMB9, PSMC3IP, PSMD12, PSMD8, PSMG1, PTGES3, PTGR1, PTMS, PTPN6, PTPRM, PTPRN, PWWP3B, PYROXD2, R3HDM1, RAB11FIP5, RAB26, RAB3A, RAB9A, RAN, RAP1GAP, RAPGEF4, RAPGEFL1, RARS1, RASA1, RASD1, RBFOX1, RBFOX2, RBM28, RBM3, RBM4B, RBP1, RCAN2, RCC2, REEP1, RELN, REPS1, REXO1, RFC4, RFK, RFTN1, RFTN2, RFX4, RGS1, RGS10, RGS19, RGS2, RHBDD2, RHBDF2, RHOB, RHOU, RIDA, RIMS2, RIMS3, RNASET2, RND3, RNF11, RNF112, RNF157, RNF166, RNF182, RNF208, ROM1, RPH3A, RPL22L1, RPS21, RSPH1, RSRP1, RTN1, RUNDC3A, RUNDC3B, RUSC1, S100A11, S100A4, S100A6, S100A8, SALL1, SAT1, SATB1, SAXO4, SCAMP1, SCAMP5, SCARA3, SCG2, SCG3, SCG5, SCIN, SCN10A, SCN1B, SCOC, SCRIB, SDC4, SEC23A, SEC24B, SELENBP1, SELENOT, SEPHS2, SERPINA3, SERPINB1, SERPINF1, SERPING1, SERPINH1, SERPINI1, SFN, SGCE, SGPP1, SH2B3, SH3PXD2A, SHANK3, SHC3, SHOC2, SHPRH, SHROOM4, SIK3, SIRPA, SKAP2, SLA, SLBP, SLC12A5, SLC14A1, SLC16A9, SLC1A2, SLC1A4, SLC20A2, SLC25A3, SLC25A32, SLC25A4, SLC25A40, SLC25A48, SLC25A5, SLC26A2, SLC2A3, SLC31A2, SLC35A5, SLC35D2, SLC35F1, SLC35G2, SLC38A1, SLC38A2, SLC39A10, SLC39A12, SLC41A3, SLC4A1AP, SLC5A11, SLC5A3, SLC75A1, SLC7A5, SLC8A2, SLC9A6, SLCO1A2, SLCO4A1, SMAD7, SMAP1, SMAP2, SMARCA2, SMARCC1, SMARCD3, SMG9, SMIM10L2A, SMIM19, SMOC1, SMYD2, SNAP25, SNAP91, SNAPC1, SNCG, SNORC, SNPH, SNRK, SNRNP25, SNRPB, SNX10, SNX14, SNX17, SNX7, SP110, SPA17, SPAAR, SPARCL1, SPHKAP, SPINT2, SPMIP6, SPOCK2, SPRY2, SPTAN1, SRGAP3, SRGN, SRPX, SRSF2, SSBP3, SSPN, STAC2, STAT1, STIP1, STK24, STK25, STMN2, STMN3, STX1B, STX4, STXBP1, SUCLA2, SUCLG2, SUDS3, SUMF1, SUMO1, SUMO3, SV2A, SYNGR2, SYNGR3, SYNPR, SYP, SYPL1, SYPL2, SYT1, SYT13, SYT4, TAC1, TADA1, TAF9, TAGLN, TAGLN2, TAGLN3, TAP1, TASL, TBC1D12, TBC1D24, TBPL1, TCEAL1, TCEAL9, TCIRG1, TDRD6, TENT2, TENT4B, TESK2, TFAP2E, TFG, TGFBR3, TGM5, THAP2, THBS2, THEMIS2, THRB, THY1, TIMM23, TIMP1, TLE4, TLR5, TM4SF1, TM7SF2, TM9SF2, TMC6, TMED2, TMEM126A, TMEM132B, TMEM140, TMEM144, TMEM14A, TMEM158, TMEM160, TMEM163, TMEM17, TMEM170B, TMEM176B, TMEM178A, TMEM183A, TMEM235, TMEM243, TMEM255A, TMEM273, TMEM41B, TMEM63A, TMEM98, TMIGD2, TMIGD3, TMOD2, TMPRSS5, TMTC2, TMTC4, TMX4, TNFRSF1A, TNFRSF1B, TNFRSF21, TNS3, TOB1, TOMM34, TOMM40L, TP53BP2, TPBG, TPD52L1, TPI1, TPRG1L, TPST1, TRA2A, TRAPPC11, TRAPPC5, TRIL, TRIM22, TRIM37, TRIM47, TRIM56, TRIM59, TRMT13, TRNP1, TRPV3, TSACC, TSC2, TSHZ1, TSPAN13, TSPAN7, TSPAN8, TSPO, TSPOAP1, TSPYL4, TSPYL5, TTC7B, TTF2, TUBA4A, TUBB2A, TUBB3, TUBB4B, TUBG1, TYMS, TYROBP, UBE2N, UBXN2A, UCHL1, UCP2, UGCG, UGP2, UGT8, UMAD1, UNC13A, UNC80, UQCR10, UQCRC1, UQCRC2, USH1C, USP11, USP31, USP43, UXS1, VAMP1, VAMP8, VASP, VAT1L, VCAN, VIM, VMP1, VPS29, VPS36, VSIG4, VWA5A, WASF1, WDR47, WDR54, WDR7, WDR93, WHRN, WIF1, WLS, WNT10B, XAF1, XAGE2, XBP1, XPO1, YBX3, YEATS4, YPEL5, YWHAH, YWHAZ, ZBED6, ZBED8, ZBTB18, ZDHHC11, ZFAND1, ZFAND2A, ZFP36, ZIC2, ZNF100, ZNF227, ZNF25, ZNF253, ZNF280D, ZNF365, ZNF404, ZNF423, ZNF479, ZNF488, ZNF506, ZNF514, ZNF565, ZNF587, ZNF608, ZNF727, ZNF808, ZNHIT3, ZNRF3, ZYG11B
Column: 41598_2022_27276_MOESM2_ESM.xlsx-HAND_WM-Genes
Caption: Table **S1**  Supplementary Information 2

Genes (740): ABCA2, ABCA8, ABHD17B, ABHD6, ACER3, ACSL1, ACTL6A, ACTL6B, ADAMTS1, ADIPOR2, ADM, ADSS2, AEBP1, AGPAT4, AIF1L, AKR1C3, ALCAM, AMIGO2, AMOTL2, AMPH, AMY2B, ANGPTL4, ANKDD1A, ANKIB1, ANKRD10, ANKRD13A, ANKRD37, ANLN, ANXA1, ANXA4, APLNR, APOC1, APPL2, AQP1, ARHGAP21, ARHGDIB, ARHGEF10, ARPC1B, ARPC5, ARRDC2, ARRDC3, ARRDC4, ART3, ASPA, ATG4C, ATOSA, ATP10B, ATP1A3, ATP6V0B, ATP6V1B2, AZIN2, B3GALNT1, BACE1, BAG3, BAZ2B, BBX, BCAS1, BIN1, BOK, BST2, BTBD10, BTG3, BTN3A3, C11orf96, C16orf89, C19orf84, C1GALT1, C1QA, C1QB, C1QC, C1R, C1orf198, C1orf54, C21orf91, C3, C3orf80, CA14, CA2, CACNA2D3, CADPS, CADPS2, CALB1, CALY, CAPN3, CARNS1, CARTPT, CASP7, CASQ1, CAT, CBR1, CCN1, CCN2, CCNL1, CD14, CD164, CD55, CD74, CD9, CDC14B, CDC42, CDC42EP1, CDH13, CDK18, CDK7, CDKN1A, CDKN1C, CDR2L, CERCAM, CERS2, CETN3, CFL2, CHGB, CHI3L1, CHKA, CHMP2B, CHORDC1, CIB1, CINP, CIRBP, CITED2, CKLF, CLDN11, CLDND1, CLEC2L, CLIC4, CLK1, CLSTN2, CLSTN3, CMAS, CMTM5, CMTR2, CNDP1, CNIH3, CNP, CNTN2, COL16A1, COL5A2, COL9A2, COL9A3, COLEC12, CORO6, CP, CPNE2, CPNE6, CPOX, CPQ, CPT1C, CREB5, CRLF1, CRTC3, CRYZ, CSF1R, CSRP2, CTXN3, CUTC, CX3CR1, CYB5R2, CYBC1, CYP1B1, CYP27A1, CYP2A13, CYP2J2, CYTH1, DAAM2, DDIT4, DDR1, DDT, DDX60, DEPP1, DEPTOR, DHCR24, DHRS11, DNAJA1, DNAJA4, DNAJB2, DNAJB4, DNAJB6, DNM2, DOCK10, DOHH, DONSON, DPP10, DTX3L, DUSP6, EDIL3, EDN1, EEF1E1, EFHD1, EFNA1, EFS, EGR1, EGR3, EGR4, EID2B, EIF1AY, ELF1, ELFN1, ELOVL1, EMP1, ENDOD1, ENPP2, ENPP4, ENPP5, EPDR1, ERBB3, ERMARD, ERMN, ERMP1, EVI2A, EVI2B, EXOSC8, F3, FAIM, FAM107B, FAM163B, FAM177A1, FAM222A, FAM234A, FAM53B, FANCL, FAR1, FAXC, FAXDC2, FBXL7, FBXO7, FCER1G, FCGBP, FGF1, FGF12, FGFR2, FLRT1, FNBP1, FNTA, FOLH1, FOS, FOXC1, FOXO4, FRMD4B, FRYL, FSTL5, FUT8, G0S2, GAA, GAB2, GABRA5, GABRD, GABRG2, GADD45A, GADD45B, GALNT15, GALNT7, GAREM2, GBP1, GBP3, GCA, GCLC, GFAP, GGH, GJB1, GJB6, GLCE, GLDN, GLIS3, GLRB, GLS2, GLTP, GNAI1, GOLGA7, GOLGA8A, GOT1, GPAA1, GPNMB, GPR37, GPRC5B, GPSM2, GRHPR, GSDME, GSN, GSTM5, GUCD1, GUSB, GYPC, H2BC21, HAMP, HAT1, HBB, HCLS1, HENMT1, HERC5, HERC6, HES6, HGH1, HHATL, HILPDA, HLA-B, HLA-C, HLA-DPA1, HLA-DRA, HLA-DRB1, HLA-F, HMGB2, HNRNPA2B1, HNRNPCL1, HPF1, HPS5, HS3ST2, HSP90AB1, HSPA1B, HSPA2, HSPA4L, HVCN1, IFI16, IFI27, IFI44L, IFI6, IFIH1, IFIT1, IFIT2, IFIT3, IFITM1, IFT88, IFTAP, IGFBP3, IGSF11, IL17C, IMPDH2, INPP1, INTS13, IPO13, IQGAP1, IRF9, ISG15, ITPKC, IVNS1ABP, JUNB, JUP, KAZN, KCNJ2, KCNMB4, KCNV1, KCTD3, KIAA0930, KIF13B, KIF5A, KIT, KLHL12, KLHL29, KLHL32, KLK6, LACTB2, LAMP2, LAMP5, LAPTM5, LASP1NB, LAYN, LBR, LDLRAD3, LENG8, LGALS3BP, LGMN, LHFPL3, LHPP, LILRB3, LIN28A, LIPA, LITAF, LMTK1, LOC107986768, LPAR1, LRRC73, LRRC8D, LYPLAL1, MAFB, MAFF, MAG, MAGT1, MAL, MAL2, MAN2A1, MAN2A2, MAOB, MAP2K4, MAP3K11, MAP4K4, MAP4K5, MAP6D1, MAP7, MAPRE3, ME3, MFSD1, MGME1, MITD1, MLKL, MOB3B, MOBP, MOG, MOSPD2, MPDZ, MPI, MPST, MRAP2, MRPL22, MRPL37, MRPS23, MRPS9, MT1G, MTHFD2, MTLN, MTUS1, MUC8, MX1, MYBPC1, MYLK, MYO6, NACAD, NAP1L5, NCALD, NCDN, NDRG1, NDRG3, NDUFS7, NECAB1, NEIL2, NELL1, NEUROD1, NFIL3, NFU1, NIBAN2, NKAIN2, NKX2-2, NPC1, NPC2, NPHP3, NPTX2, NPY, NQO1, NR4A1, NRBP2, NSG1, NSUN2, NT5DC1, NUDCD2, NUPR1, NWD2, NXPH1, OARD1, OLFM2, OLIG2, OMA1, OPALIN, OPTC, ORC6, P2RX7, PACC1, PACS2, PAQR4, PAQR6, PAQR8, PARM1, PARP14, PCBD1, PCBP4, PCCB, PCP4L1, PCSK1, PCYOX1L, PDE1A, PDE8A, PDK4, PDLIM1, PELI1, PET100, PFN1, PGD, PHGDH, PHLDB1, PHLPP1, PI16, PI4KA, PIGT, PIGU, PIK3C2B, PIP4K2A, PIP5K1B, PIR, PKD2, PLAAT3, PLAAT4, PLAT, PLCB4, PLCL1, PLCL2, PLEKHH1, PLIN3, PLLP, PLOD3, PLPPR1, PLSCR1, PLXNB1, PLXNB3, PMP22, PNPT1, POC1B, POLE3, POP7, PPFIBP2, PPID, PPIF, PPIL4, PPM1E, PPP1R14A, PPP1R14C, PRDX4, PREX1, PRIMA1, PRPSAP2, PRR18, PRRG1, PRTFDC1, PSEN1, PSMG1, PSRC1, PTPRO, PVALB, PWWP3B, PXK, QKI, RAB14, RAB33A, RAB9A, RARS1, RASGRP3, RASSF2, RBM11, RBM3, RBM8A, RBMX, RDX, RERG, RFTN2, RGCC, RGS10, RGS2, RGS4, RGS5, RHOG, RHOU, RIT2, RNASE1, RNASET2, RNF13, RNF141, RNF175, RNH1, RPA3, RRBP1, RSKR, RSPO2, RSRP1, RTKN, S100A11, S100A8, S100B, SALL1, SAMTOR, SCARA3, SCARB2, SCCPDH, SCD, SCN2B, SDF2, SDHAF4, SEC14L5, SELENOP, SELENOS, SEMA3B, SEMA4D, SEMA6A, SENP3, SERHL2, SERINC5, SERPINA3, SERPINB6, SERPINF1, SERPING1, SERTAD2, SERTM1, SFN, SFT2D1, SGK1, SGMS1, SH3BP4, SH3GL2, SH3GL3, SLA, SLAIN1, SLC12A2, SLC14A1, SLC16A9, SLC17A6, SLC22A15, SLC25A12, SLC25A29, SLC26A2, SLC27A1, SLC31A2, SLC35A5, SLC35B2, SLC35B3, SLC44A1, SLC48A1, SLC4A1AP, SLC5A3, SLC60A1, SLCO3A1, SLCO4A1, SMIM17, SMIM43, SMYD2, SNRPB, SNRPF, SNX1, SOX10, SOX8, SPARC, SPHKAP, SPOCK3, SPP1, SPRED3, SRSF5, SSPN, SST, STAMBPL1, STAT1, STAT4, STIP1, STX1A, STXBP3, SUN2, SVOP, SYCE1L, SYNGR2, SYPL1, TAC1, TALDO1, TBR1, TCF12, TDRD9, TF, TFAP4, TFEB, TGM5, THBS2, TIMP1, TJP2, TM4SF1, TM6SF1, TM7SF2, TMBIM4, TMEM100, TMEM123, TMEM125, TMEM144, TMEM151A, TMEM160, TMEM17, TMEM176B, TMEM209, TMEM235, TMEM256, TMEM98, TMIGD2, TMIGD3, TMTC2, TNFRSF21, TOB2, TP53INP2, TPD52L1, TPPP3, TPST1, TRAM1L1, TRIL, TRIM22, TRIM59, TRMT10C, TST, TTC32, TTLL7, TTYH2, TUNAR, TYROBP, UBE2T, UBXN2A, UCP2, UGT8, UMAD1, USP43, VAMP3, VAMP8, VCAM1, VCAN, VEZF1, VIP, VSIG4, VSNL1, WDR44, WDR54, WHRN, WIPF1, WSB1, XAF1, XBP1, XRCC2, YBX3, YEATS4, YWHAH, ZBED3, ZCCHC24, ZDBF2, ZDHHC11, ZDHHC20, ZDHHC9, ZEB2, ZFP36, ZHX2, ZIC2, ZKSCAN1, ZMAT1, ZNF253, ZNF280D, ZNF479, ZNF488, ZNF518A, ZNF536, ZNF565, ZNF708, ZNF727, ZNF808, ZNF83, ZSCAN31
Column: 41598_2022_27276_MOESM2_ESM.xlsx-HAND_FC-Genes
Caption: Table **S1**  Supplementary Information 2

Genes (82): ACADL, AFF1, ANGPTL7, ANP32A, APOD, ATP5F1D, ATP5PB, ATRX, BCL10, BIRC2, BLTP2, BTBD3, CELA2B, CFDP1, COPE, DDIT4, DOC2A, EHD2, EXPH5, EZR, FETUB, GADD45GIP1, GIMAP6, GINS1, GP2, GRAMD4, HDGFL3, HOXD10, KCNE5, KCNJ8, LBP, LEPROTL1, LMO7, MAGEC2, MAX, MELTF, MTRR, MYH4, NCOR2, NDUFA13, NIPSNAP1, P2RX2, PAX1, PAX8, PCDHGB5, PDK2, PHKA2, PLCD1, POLR2I, PROCR, PRUNE2, RAPGEF5, RBP3, RDX, REEP2, RLF, RNF114, RORA, RPL37, SAMD4A, SAP30, SKP1, SLC17A2, SMAD9, SMARCC2, SMPD1, SNX16, SOS1, SWAP70, TEF, TLK2, TMEM254, TNFAIP8, TNPO1, TPT1, TRA2B, TRMO, TTC23, ULK1, YIPF4, ZMYND8, ZNF14
Column: 41598_2022_27276_MOESM2_ESM.xlsx-GPL_96-symbol
Caption: Table **S1**  Supplementary Information 2

Genes (30): AP4E1, CCAR2, CCDC14, CCN4, CELF4, CPNE4, CTBP1, CXCL14, EGR1, FBXO45, FOXRED2, GIMAP8, INTS11, KIF20B, KLHL31, KMT2C, MAP3K1, NAA38, NDUFC1, PPDPF, PUS10, RBM11, SAXO1, SHLD1, SLC22A16, TBX18, TCEAL3, TXNDC17, ZNF385D, ZNF550
Column: 41598_2022_27276_MOESM2_ESM.xlsx-GPL_97-symbol
Caption: Table **S1**  Supplementary Information 2

Paper: PMC9968324 (part 1 of 3)
